Gene lists read by software from the paper's tables and supplementary files (Rummagene). Names were converted to human gene symbols, whatever the organism studied; row order is not kept.

Genes (1003): ABCD4 ABHD13 ABLIM2 ACCSL ACR ACSBG1 ACTN2 ADAM11 ADAM33 ADAMTSL4 ADCY4 ADD2 ADGRA3 ADGRG3 ADGRL2 ADH6 ADIPOR1 AFAP1L2 AFF2 AGAP1 AGBL1 AGRN AHDC1 AHNAK AHR AKAP19 AKT1 ALDH3B1 ANAPC1 ANK1 ANKFY1 ANKH ANKRD13D ANKRD23 ANKRD27 ANKRD30A ANKRD55 ANKS1B ANXA11 AP2A1 AP2A2 APAF1 AQP1 AQP9 ARFIP2 ARFRP1 ARHGAP4 ARHGEF10 ARHGEF3 ARHGEF7 ARL4A ARL4D ARL5C ARMC6 ARMH3 ARVCF ASCC2 ASPSCR1 ASXL1 ASZ1 ATG16L1 ATG2A ATG4B ATP2B4 ATP5MC2 ATP6V1G2 ATP8B3 ATXN7 ATXN7L1 B3GALNT1 B3GAT2 B3GNT7 BAG3 BATF BCAP31 BCAR1 BCL2L1 BCL6 BEND6 BHLHE40 BIK BMP3 BNIP3L BNIPL BRD4 BSCL2 BTBD2 BTF3 BTRC C14orf39 C15orf62 C1QTNF5 C1orf105 C1orf198 C20orf173 C3orf38 C6orf136 C9orf78 CA14 CADM2 CAMK2B CAPNS2 CAPZB CARD19 CARD8 CARMIL1 CASKIN1 CAST CATSPERG CAV2 CBLN4 CCDC102A CCDC148 CCDC157 CCDC61 CCDC69 CCDC70 CCDC88C CCDC92 CCNL2 CD27 CD34 CD3E CD4 CD44 CD48 CDC42BPG CDCA7L CDK4 CDK5R2 CDX1 CEP250 CEP55 CEP70 CEPT1 CFAP263 CFAP298 CFAP77 CHAF1A CHGA CHORDC1 CHPF CHRD CHRM3 CHST9 CIB2 CIDEB CIZ1 CKLF CLCC1 CLCN1 CLDN5 CLRN1 CLSTN2 CMTM6 CMTM7 CMYA5 CNOT3 CNOT6L CNP CNPY2 CNTFR CNTNAP1 CNTNAP5 COL11A2 COL19A1 COL9A2 COMMD10 COMMD3 COPE COPS9 CORO2B CORT COX11 COX6A1 COXFA4L2 CPLX2 CPLX3 CPSF4L CPXM1 CRABP1 CRLF1 CROT CRYAA CRYBB1 CSNK1G2 CSPP1 CTBP2 CTDSPL CTNNA2 CTTN CTXN1 CUL4A CX3CL1 CXCL12 CYP20A1 CYP2B6 CYP2C9 CYP2R1 CYP2W1 DACT2 DAP DAZAP2 DCAF12 DCAF4L2 DCAF6 DCC DCLK1 DCX DERL3 DES DGKI DHX30 DHX38 DNAH12 DNAH17 DNAH8 DNAJC5G DNAJC7 DNASE2 DNM1 DNMT3A DOT1L DPM3 DPPA3 DPYSL4 DUOXA2 DUSP2 DUSP4 DVL1 EARS2 ECSIT EEF1AKMT2 EEFSEC EHMT1 EIF1B EIF2AK1 EIF3B EIF4E2 EIF4E3 EIF4G1 ELOVL6 ELP1 EME1 EMILIN2 EMILIN3 ENDOD1 ENKUR EPB41 EPB42 EPC1 EPC2 EPHX3 ERBB3 ERCC2 ESCO2 ESPNL ETNK2 ETV5 ETV6 EXD1 EXOC3L2 EYS F3 FADS2 FAIM2 FAM107A FAM135A FAM170A FAM174B FAM177B FAM178B FAM180A FAM185A FAM20C FAM89B FAT3 FAU FBXO15 FCRLB FEM1A FGF1 FHL2 FKBP14 FKBP1A FKBP2 FKBP8 FLCN FLNA FLNC FNDC1 FOXE3 FOXF1 FOXH1 FOXRED2 FRAS1 FSD1L FXYD3 GAB4 GABPB1 GABRA6 GAL3ST1 GALNT17 GALNT9 GARIN5B GBA2 GCAT GDF5 GFI1B GFRA3 GFUS GIPR GLRX5 GMDS GMPR GNA12 GNAS GNAZ GNPAT GPATCH4 GPHB5 GPR137B GPR139 GPR146 GPR180 GPR78 GPR84 GPR88 GPS2 GPSM1 GRB7 GRIK3 GRIN2A GTF2IRD2 GTPBP3 GUK1 GYG1 GYPC H1-0 H2AC4 H2AJ H3-3A HAAO HACD1 HADHB HAPSTR1 HARBI1 HAUS6 HAX1 HBE1 HDAC11 HDAC9 HDDC2 HDGF HEBP1 HEMK2 HERC4 HHEX HIGD2B HIPK3 HK1 HMGA2 HMX2 HNRNPUL1 HOXA10 HOXC6 HOXD12 HPS1 HSD11B1 HSP90B1 HSPA12A HSPD1 HSPG2 HSPH1 HTR1B HYAL3 HYCC2 IER5L IFNAR1 IFRD2 IGF2 IGF2BP1 IGF2BP2 IGFN1 IGSF3 IKZF5 IL15RA IL20RA IL7 IMMP1L INCA1 INO80C INO80D INPPL1 INSRR INTS10 INTS4 IQGAP3 IRAK2 IRF2 IRF2BP2 IRS4 ITGA4 ITPK1 ITPRID1 JPH3 JRKL KATNB1 KCNC3 KCND2 KCNH2 KCNJ10 KCNJ12 KCNJ13 KCNJ2 KCNK15 KCNMA1 KCNQ3 KCNT2 KCTD5 KDM2B KDM6A KIAA1755 KIF22 KIF5B KIF5C KLC2 KLF1 KLK10 KMT5B LAMA3 LAMA4 LAMB1 LAMB3 LAMC3 LARP1B LARP4 LCE1A LENG8 LEPR LGALS2 LGR6 LHFPL5 LHX2 LHX3 LHX9 LIN7B LIN9 LIPE LMF1 LMNA LMO4 LMTK1 LOXL4 LPCAT2 LPP LRPPRC LRRFIP1 LTBP2 LTK LUZP1 LYL1 LYPLA2 LYZL4 LZIC MACF1 MACROD2 MAD2L2 MAFA MAFF MAFK MAG MAML1 MAML3 MAN1B1 MAN2A2 MANEA MAP2K3 MAP2K7 MAP3K8 MAP7D2 MAPK12 MAPK1IP1L MAPK6 MAPT MARCHF2 MAST4 MATN4 MAVS MBLAC1 MBNL1 MCAT MCOLN1 MDGA1 MDK MEF2A MEPCE MEX3D MFAP2 MGAT1 MGAT5B MOGS MORC4 MORN1 MRAP2 MRPL37 MRPS31 MRPS5 MSRB2 MTHFD1L MTHFSD MTMR4 MTMR9 MTSS1 MUC2 MUC20 MUC4 MXI1 MYLK MYO1A NAA38 NAP1L1 NASP NAT14 NCAPH2 NCEH1 NCOR1 NDUFA7 NDUFA8 NDUFAB1 NDUFB7 NEBL NECAP2 NEDD4L NEK11 NEXN NF1 NFASC NFIB NINJ2 NIPSNAP1 NKAPD1 NKIRAS2 NKX2-3 NLRC3 NOL7 NOM1 NOP14 NOS3 NPC1L1 NPFF NR4A2 NRGN NRIP1 NRP2 NRTN NRXN1 NSUN3 NSUN4 NT5M NTF4 NUP133 NUSAP1 NYX OBSCN ODAD4 ODC1 OGFOD2 OLIG1 OPA3 OPRD1 OR10G2 OR10G4 OR10G9 OR13J1 OR2C3 OR51G1 OSBP2 OTOA OTOR OTP OTUD6B OTUD7A OXR1 P2RX2 P2RX4 P2RY4 PA2G4 PABIR2 PACRG PAG1 PAGE2 PAK1 PALM3 PAQR5 PARD3 PAX3 PAX7 PBX1 PC PCDH19 PCDHB7 PCDHGA8 PCSK2 PDGFD PDXP PDZK1 PECR PHF20L1 PHF21B PHLDB2 PHOSPHO1 PICK1 PIGC PIK3R2 PINX1 PIP4K2C PIP5K1B PIP5K1C PITPNC1 PIWIL4 PKD1 PKN1 PLA2G6 PLAAT1 PLCL1 PLD2 PLEK2 PLEKHA2 PLEKHA8 PLEKHG4B PLOD1 PLVAP PNKD PNLDC1 PNPLA2 POLD3 POLR2L POM121L12 POMGNT1 POPDC1 PORCN PPAN PPCDC PPDPF PPP1R12B PPP1R13B PPP3CA PPP3R2 PQBP1 PRAP1 PRDM2 PRIMA1 PRKG2 PRLHR PRMT3 PROK2 PROX1 PRPS1 PRPSAP2 PRR4 PRR5 PRRT1 PRRT2 PRSS16 PRSS36 PSD PSMF1 PSMG4 PSORS1C1 PTAFR PTBP2 PTMA PTMS PTN PTPN14 PTPRC PTPRG PVR PXDN PYGL PZP QRICH2 R3HDM1 RAB1B RAB24 RAB25 RAB40B RADIL RAP1GAP RARA RASAL1 RAVER1 RBM47 RBMS1 RBP3 RBPJ RCC2 RCL1 RCOR3 REEP1 RER1 RERE RERG RGL1 RGL3 RGS10 RGS12 RHBDL1 RILP RIMKLA RIPOR1 RNASE13 RNASET2 RNF126 RNF187 RNF222 RNLS RPH3A RPL10A RPL13 RPL14 RPL17 RPL37A RPL3L RPL9 RPP40 RPS18 RPS2 RPS21 RPS24 RPS28 RPS3A RPS6KA2 RSPO2 RUFY1 RUNDC3A RXRG SACS SAMD11 SAMD4A SAMD8 SAT2 SATL1 SCFD2 SCN11A SCNN1A SDAD1 SDC4 SDF2L1 SEC14L1 SEC22B SELENOH SESN3 SETD1B SETD5 SF3B5 SFPQ SFXN5 SGF29 SH3PXD2A SH3RF3 SH3TC2 SHBG SHFL SHISA9 SIAH2 SINHCAF SIRT3 SLC14A1 SLC16A12 SLC1A3 SLC1A5 SLC22A8 SLC25A45 SLC26A11 SLC28A1 SLC30A4 SLC35H1 SLC38A10 SLC39A8 SLC41A3 SLC5A6 SLC66A1 SLC66A2 SLC66A3 SLC6A18 SLC6A5 SLC7A2 SLC7A5 SLC8A3 SLFN5 SLITRK5 SLTM SMIM29 SMIM43 SMOC1 SMOX SMTNL1 SMU1 SNAPC1 SNED1 SNX10 SNX15 SNX25 SOAT2 SOBP SOHLH2 SORBS3 SOX13 SP2 SP7 SP9 SPAG8 SPARC SPATA1 SPATA20 SPATS1 SPCS2 SPNS1 SPOCK2 SPSB3 SREBF1 SRRD SSBP3 SSC5D STAG1 STAM STARD3 STARD5 STAU2 STBD1 STK11IP STRADB STRN3 SUMO2 SURF4 SV2A SYCE1L SYNE1 SYNGAP1 SYNGR1 SYNJ2 SYNRG TAL1 TANC1 TAX1BP3 TBC1D17 TBC1D9 TBL3 TBPL1 TBX5 TBXA2R TCHH TDRD1 TEAD2 TEC TECPR2 TESC TET2 TFAP2A TFAP2E TFDP1 TFF1 TH THAP11 THNSL1 THRAP3 THRB THTPA TIA1 TICAM1 TIGD4 TIMM8B TIPARP TIRAP TLE4 TLR5 TLR6 TMED1 TMEM132B TMEM135 TMEM147 TMEM158 TMEM182 TMEM184A TMEM185A TMEM186 TMEM229A TMEM267 TMEM44 TMEM51 TMEM59L TMEM63A TMEM63B TMLHE TMPRSS12 TMPRSS5 TMPRSS6 TNFRSF19 TNRC18 TNS1 TNXB TP53 TPD52L3 TPK1 TPM1 TPO TRAK2 TRAPPC3 TRIM10 TRIM23 TRIM66 TRIM9 TRPM8 TRPT1 TSEN2 TSHR TSNARE1 TSPAN10 TSPAN31 TSPAN33 TTC7A TTF1 TTK TTLL8 TUBB TUBB2A TXNRD2 U2AF1 UBA5 UBA52 UBE2C UBE2H UBE2I UBE2M UBE2O UBE2V1 UNC45A UNC5C UPP1 UQCRQ VAMP8 VAT1 VCF1 VEPH1 VPS50 VPS53 VWA1 WASHC2C WBP1 WDFY2 WDR18 WDR33 WDR93 WDTC1 WFDC6 WIPI2 WNK4 WNT1 WNT4 WRAP53 WRNIP1 WTAP XIRP1 XKR4 XRCC3 XRCC5 YBX1 YJEFN3 YPEL3 ZBTB3 ZBTB32 ZBTB46 ZBTB9 ZC3H8 ZDHHC21 ZFHX3 ZFP41 ZFPM1 ZIM3 ZKSCAN3 ZNF197 ZNF213 ZNF239 ZNF250 ZNF347 ZNF365 ZNF385A ZNF396 ZNF438 ZNF461 ZNF488 ZNF574 ZNF582 ZNF599 ZNF621 ZNF623 ZNF628 ZNF692 ZNF778 ZNF80 ZSCAN12
Column: Data_Sheet_1.xlsx-Sup_Table_12-Unnamed_3
Caption: al., 2008. Finally, a principle component analysis (PCA) of these data was performed (see **Supplementary Figure 1**)  Click here for additional data file

Genes (44): AFF1 ALDH1L1 ARSG BLZF1 CAB39L CFAP65 CLDN14 CMTM3 CNGB1 COPE CROCC DNAH17 EIF5A FAM184B FGFR2 FGFRL1 GCAT GNB3 HECW2 HMGN2 HNRNPA2B1 INHBB ISLR2 ITCH KCNK12 MAGI1 NDST1 NTM ODF2L OR13A1 PISD PPP2R2D PRDM16 PTPRN2 RAI1 RILPL2 SCD5 SPON1 TARS2 TTC23 USP49 VPS53 ZNF559 ZNF839
Column: Data_Sheet_1.xlsx-Sup_Table_12-Permutation_no_2
Caption: al., 2008. Finally, a principle component analysis (PCA) of these data was performed (see **Supplementary Figure 1**)  Click here for additional data file

Genes (598): AASDH ABCD4 ABHD14A ACR ACSBG1 ACTR8 ADAM33 ADAMTS3 ADAMTS7 ADGRF5 ADM2 AFAP1 AFF1 AHDC1 ALAS1 ALDH1L1 ALDH2 ALG13 ALMS1 ALPK3 ANAPC1 ANK3 ANKRD12 ANO6 ANXA11 ANXA2 AOPEP AP4S1 AQP1 ARFGEF1 ARFGEF3 ARFRP1 ARHGAP12 ARL5B ARL8A ARSG ASB15 ASB7 ASCL1 ASPSCR1 ASTN2 ATG16L1 ATOH1 ATP6V0D1 ATP8A2 ATXN3 AUP1 BCAR1 BCL2L11 BCL9L BEX4 BICD2 BLZF1 BMPR1A BNIP3L BNIPL BRD10 BRI3 BRS3 BSDC1 BST1 BTBD7 BTBD8 BTG1 C11orf21 C11orf91 C2orf68 C8orf34 C9 CAB39L CACNB4 CADPS2 CALN1 CARD8 CBFA2T2 CBX5 CCDC32 CCDC69 CCL11 CCL7 CCND3 CCNG2 CD1C CD63 CDC42BPA CDC5L CDH26 CDK4 CDK5R1 CDKL1 CDV3 CELSR2 CEP120 CEP164 CFAP65 CHDH CHIC2 CHRDL2 CHTF8 CLDN14 CLEC4D CLEC4E CLEC5A CLIC4 CLMB CLMN CLN8 CMTM3 CNGB1 CNN3 COL11A1 COL17A1 COL22A1 COL4A5 COL9A1 COPE COX11 CPEB1 CRACD CRHBP CROCC CROT CSGALNACT2 CSTPP1 CUTA CXCL12 CXCL3 CXCR4 CYB561 CYP21A2 CYP26A1 DACT3 DBX2 DCAKD DDR1 DENND5A DERL3 DGKD DHODH DHX29 DNAH17 DNAJB6 DNAJC28 DOCK9 DPF3 DPM3 DRC3 DRGX DUSP1 DUSP7 DYNC2H1 EARS2 EFCAB6 EFR3B EHBP1 EHMT1 EIF3B EIF3J EIF3K EIF5A ELF5 ELK4 ELP3 ENTPD1 EPB41 EPHX1 EPN2 ERBB3 ERRFI1 ESR1 ESRRG FABP6 FAIM FAM107A FAM135A FAM180A FAM184B FAM8A1 FARP2 FBLN7 FBXO16 FEM1A FEN1 FETUB FEV FGFR2 FGFRL1 FHIP1B FKBP5 FLCN FMO5 FRAT1 FZR1 GAB1 GADL1 GALK1 GATA4 GBX2 GCAT GDNF GFM1 GGT1 GLS2 GNB3 GNPTG GPATCH1 GPR180 GPR55 GPR68 GPR88 GPX1 GPX3 GSTA4 GTSE1 H2AC6 H2AJ H2BC21 HDGF HEATR4 HECW2 HEMK2 HEPHL1 HEY2 HIGD2B HIP1R HMGN2 HNRNPA1 HNRNPA2B1 HOXA10 HTR1B HUS1 HYAL3 IER3 IFRD1 IFT52 IGDCC3 IGFBP3 IGHMBP2 IL15RA IL1RAPL1 INHBB INPPL1 INTS6 IRS2 ISG20L2 ISLR2 ITCH JAK3 JCAD JDP2 JKAMP KANK4 KCNC4 KCNIP3 KCNJ10 KCNK10 KCNK12 KCNK9 KDSR KHDC1 KIF22 KIF3C KLC2 KLHL36 KMT5B KPNA2 KRTAP5-7 LAMA4 LAPTM4A LCORL LGR6 LHCGR LIAS LMTK1 LNPK LPCAT1 LRP4 LRPPRC LRRC7 LRRTM1 LRWD1 LYLDT1 MACIR MAGEL2 MAGI1 MALL MAP2K6 MAP6D1 MAP7D2 MAPK13 MARK2 MAS1L MBOAT7 MCC MCEE MCL1 MCPH1 MDGA2 MED16 METRNL METTL6 MGAT1 MMP26 MNX1 MON1A MRFAP1 MRRF MTA1 MTRFR MUC6 MYO15A MYO3B NAALADL2 NBEAL1 NBEAL2 NCKAP5 NDST1 NEBL NECAP1 NEURL1B NEXN NFIC NFIX NFKBIA NLE1 NLRC3 NLRP14 NOL4 NOP14 NOS1AP NOX4 NPHP4 NR2F2 NSUN3 NTF4 NTM NUDT15 NUP188 NXNL2 NYX OAZ1 ODF2L OPA1 OPLAH OR10A2 OR10J1 OR10X1 OR13A1 OSBP2 OSBPL6 OTOA OXR1 PA2G4 PABIR2 PAFAH1B3 PAQR5 PARL PBX1 PCBP4 PCDH19 PCDH8 PCDH9 PCDHB7 PCDHGB1 PDK4 PER1 PEX11A PEX13 PFKFB2 PGGT1B PHACTR1 PHC2 PHF20L1 PHLDA1 PHLDB3 PHYHIPL PICK1 PIGC PINX1 PISD PKD1 PKD1L2 PKHD1 PKIG PLAAT4 PLEKHA6 PLEKHG4B PLXNA4 PMS1 PNN POFUT2 POGLUT3 POPDC1 PPP1R13B PPP1R3D PPP2R2D PRDM16 PRMT2 PRR13 PRRT4 PSMG4 PSORS1C1 PTAFR PTEN PTMS PTPN13 PTPN20 PTPRG PTPRN2 PTTG1IP PXN QNG1 RAB3A RABL2A RABL3 RAI1 RAPGEF1 RAPGEF3 RASGRP2 RBMS2 RBP7 RBPJL RD3 RDM1 REM2 RFWD3 RGL2 RGS12 RGS16 RGS9 RHBDD3 RHBG RHOA RHPN1 RILPL2 RNF112 RNF130 RNF144B RNF166 RNF44 RNF6 ROCK2 RPA2 RPS21 RPS6KA5 SAMD11 SAMD13 SCD5 SCG3 SCML1 SCNN1B SDC2 SDF2 SEC14L2 SEL1L SEMA6C SERPINA5 SFXN5 SGF29 SH2D1A SH2D4B SH3TC1 SIRT3 SKIL SLA SLC12A4 SLC16A2 SLC22A1 SLC22A2 SLC25A21 SLC25A45 SLC30A9 SLC32A1 SLC35E3 SLC36A4 SLC4A11 SLC7A2 SLC8A1 SMAD9 SMAP1 SMOC2 SMS SMUG1 SNRPE SNTA1 SNTG2 SOX13 SPAST SPATS1 SPG7 SPON1 SPPL2B SPRY1 SRGAP3 SRP72 SRRM2 ST3GAL3 STARD13 STK31 STOX2 STX10 SULT1A2 SUPT5H SYNE1 TAC1 TACO1 TARDBP TARS2 TBC1D8 TBX20 TCEA1 TCEAL3 TCF7L2 TEKT1 TEKT2 TES TFAP2A TFPI TGFBR2 TGFBRAP1 TGM4 THBS4 TIAM2 TLL1 TM6SF2 TM7SF3 TMEM14A TMLHE TMPRSS3 TNFRSF1B TNFSF12 TNRC18 TOP1 TPK1 TRABD TRAK1 TRHR TRIM44 TRIM5 TRIM66 TRIOBP TSPAN32 TTC23 TTC9C TTLL8 TUB TUBA4A TYW1 U2AF1 UBA52 UBAC2 UBE2V1 UBFD1 UBL4B UPB1 UPF3A URGCP USP49 VARS1 VAX1 VPS53 VSIG10 VTA1 VTCN1 VWA1 WARS2 WDR11 WDR37 WDR5 WDR91 WHR1 WIPI1 WWOX WWP2 ZBTB3 ZC3H12D ZCCHC24 ZDHHC14 ZDHHC7 ZDHHC8 ZNF177 ZNF461 ZNF501 ZNF530 ZNF532 ZNF559 ZNF57 ZNF592 ZNF609 ZNF623 ZNF678 ZNF684 ZNF71 ZNF740 ZNF778 ZNF839 ZNF878 ZSCAN22
Column: Data_Sheet_1.xlsx-Sup_Table_12-Unnamed_9
Caption: al., 2008. Finally, a principle component analysis (PCA) of these data was performed (see **Supplementary Figure 1**)  Click here for additional data file

Genes (12): CAMK2A CHRM1 CUX1 DNAH17 HMGA1 INCA1 MRAP NEDD4L PCDHA6 POLD1 RNF208 TAAR8
Column: Data_Sheet_1.xlsx-Sup_Table_12-Permutation_no_3
Caption: al., 2008. Finally, a principle component analysis (PCA) of these data was performed (see **Supplementary Figure 1**)  Click here for additional data file

Genes (389): AACS ABI3BP ACBD5 ACP5 ACR ADAM18 ADCY3 ADH5 ADRM1 AFAP1L2 AGPAT1 AGTR2 AKNA AKTIP ANKLE2 ANKRD29 ANKRD30A ARHGAP5 ARMCX3 ASPM ATE1 ATL2 ATP6V1C2 ATXN7L1 BAALC BAX BAZ1B BDNF BHLHE22 BMX BTBD19 BTBD7 C11orf16 C1GALT1C1L CALCOCO1 CALCRL CALD1 CALY CAMK2A CAPN6 CASP4 CBX5 CCDC127 CCDC71 CCR10 CCR4 CD247 CDC42EP1 CDCA7L CDK4 CENPT CHPF CHRM1 CILP2 CLDN18 CLEC16A CLRN1 CNIH2 CPLX2 CPN1 CRYZ CSMD2 CTSZ CUX1 DCAF8 DCLK1 DDX25 DENND2B DGKB DHDDS DIP2A DNAH17 DNM1 DNMT3B DNPEP DPP6 DSTYK DUOXA2 DUSP11 DYDC1 EBF3 EHHADH EIF4E2 EIF5 ENDOD1 ENTREP3 EPN2 EPOR ERC1 ERICH1 ERO1B ESR1 EVI5 EXOC6B EYA3 F3 FAF1 FAM168B FAM170A FAM9C FBXL13 FKBP10 FLYWCH2 FPGT FRAT1 FZD8 GAD2 GALNT5 GALNT9 GAS2L1 GGA1 GHDC GNG7 GPR85 GPS2 GPSM1 GRIN2B GTF3C3 HBEGF HDGFL3 HLA-DQA1 HMBOX1 HMGA1 HOXB5 HS3ST2 HS3ST4 HSPA2 HYI IFI27L1 IGFBP2 IGSF3 IKZF1 IL12A IL13 INCA1 INF2 INO80 INO80B INPP4B INTS6 IQCN IRAK3 IRF3 IRS1 ITGA2B ITGB3 JAM3 JHY JRK KATNIP KCNJ12 KCNV1 KCTD16 KIF26A KISS1R KLF11 KLK1 KRTAP21-2 KSR2 L3MBTL4 LAMA2 LARP6 LDLRAD2 LFNG LOXHD1 LRP2BP LRRC4 LRRC7 LTK LY86 MAFG MAGEB18 MAP2 MAP3K13 MAPK9 MARCHF9 MAVS MED16 MEGF11 MEGF8 MEIS1 MERTK MESP1 METTL6 MIER1 MMEL1 MPRIP MRAP MRPS18C MTHFD1L MYL6B MYL9 NAALADL2 NANP NCAM1 NEBL NECTIN1 NEDD4L NFE2L3 NGB NKX2-1 NLRP4 NLRP7 NOX5 NPFFR1 NPSR1 NR4A3 NRG1 NRG2 NRXN3 NTN5 NTNG1 NTRK1 NTRK2 NTS NUCB2 OGDHL ONECUT3 OR51F2 ORAI1 OTOP3 OTUD7A P2RX7 PABIR3 PAPPA2 PARD3 PAX7 PBX1 PCDHA6 PDE1C PDE4D PDE9A PDGFRL PDIA6 PDK2 PDLIM1 PDXK PDZRN3 PER1 PHF21A PI4K2A PI4KB PIGW PITPNM3 PKHD1 PKIG PLA2R1 PLCG1 PLCL1 PLXNB1 PM20D1 PMM2 POLD1 POMC POU4F1 POU4F3 PPEF2 PPM1G PPP1R9B PPRC1 PPT2 PREP PRICKLE1 PRKCG PTDSS2 PTPN20 PTPN5 PTPRF PTTG1 PVR PYCR1 PYGO2 QPRT RAB25 RAB3C RAB6B RADIL RAI1 RASSF9 RBBP9 RBM4B RBMS1 RCL1 RDH13 RGS17 RIMS1 RIMS3 RING1 RNF208 RNF24 RPAP1 RRAD RUNX2 SARM1 SCN8A SEC61A1 SERP2 SERPINA12 SERPINA5 SERTAD4 SESTD1 SF3B3 SIM1 SIM2 SIRT5 SLC22A15 SLC24A5 SLC25A21 SLC2A8 SLC35C1 SLC36A4 SLC4A5 SLC6A4 SLC7A5 SMOC2 SMOX SMPD1 SORBS1 SPG7 SPP2 SPRED2 ST6GALNAC3 STK31 STMN1 STX1A SUFU SUPT5H SYT17 TAAR8 TAFA1 TBX15 TBXA2R TCP1 TDRD10 TEKT1 TEP1 TERB1 TFPI TMEM132C TMEM39A TMPRSS4 TNFSF11 TNIP1 TNPO3 TNRC6A TOX TRAPPC3 TRH TRIP13 TRMT61A TSPAN11 TSPAN19 TTC9B TTLL10 TTLL6 TUBG1 TWIST1 TXNDC11 TXNDC5 UBE2J2 UBE2V1 UBE3C UBQLN1 UCHL5 UNC93A URM1 USP12 USP37 VAC14 VGLL4 VSIG2 WDSUB1 WDTC1 WNT7B YIPF3 ZBTB8B ZC3H12D ZDHHC1 ZKSCAN3 ZNF124 ZNF138 ZNF185 ZNF454 ZNF469 ZNF551 ZNF697 ZNF777 ZNF878 ZSCAN18
Column: Data_Sheet_1.xlsx-Sup_Table_12-Unnamed_15
Caption: al., 2008. Finally, a principle component analysis (PCA) of these data was performed (see **Supplementary Figure 1**)  Click here for additional data file

Genes (18): ADAM18 CLDN14 CLEC4D CRHR1 CROCC DNAH17 DST FCAR FGF1 GLI2 GRIK2 KCNK9 MINDY4 MTBP SHANK2 SNRPE TMEM86A ZNF143
Column: Data_Sheet_1.xlsx-Sup_Table_12-Permutation_no_4
Caption: al., 2008. Finally, a principle component analysis (PCA) of these data was performed (see **Supplementary Figure 1**)  Click here for additional data file

Genes (373): ABCA3 ABCE1 ABCF2 ABHD1 ABI3BP ABR ADAM18 ADAMTSL1 ADGRA3 ADGRF5 AEBP1 AGFG2 AKNA ANKLE2 ANKRD30A ANKS1B ANO10 ANXA13 APOL1 AR ARF1 ARHGAP23 ARHGEF4 ARL5C ARPC1B ARRDC4 ASPHD2 ATG16L1 ATP6V0A4 B3GNT8 BAALC BCOR BMERB1 C1orf87 CACNA1C CACNG4 CADM1 CALN1 CAMK2D CAMTA1 CBY1 CCDC148 CCDC57 CCL26 CCT3 CDC20B CDC25C CDC42EP3 CDCA7L CDH22 CDK4 CDYL CENPP CFAP65 CHIC1 CLDN14 CLEC4D CLEC4E CLEC5A CNIH3 COG4 COL28A1 COL4A6 CR1L CRB2 CRHR1 CROCC CSF1 CSMD2 CSRNP3 CTDP1 CTU1 CXCL1 CYB5R1 CYP1B1 DCAF4 DCBLD1 DCBLD2 DCLRE1C DCPH1 DDX59 DEFB126 DEFB135 DENND4B DGKA DHRS3 DIP2A DLGAP2 DNAH10 DNAH17 DNAJB13 DNM3 DPH3 DRD2 DST DUOXA2 EEFSEC EFCAB10 EFNA5 EHBP1 EPB41L2 ERBB2 ESPN EYS FAM107A FAM168B FAM193B FAM241B FBXL22 FBXL7 FCAR FGF1 FILIP1 FKBP5 FKBP9 FKBPL FLNA FLT3 FOXP4 FXN GARIN6 GBP6 GDAP1L1 GFAP GHR GLI2 GNAS GNG11 GPC5 GPX6 GRHL1 GRIK2 GRM7 GUCY1B1 GUCY2D GULP1 GXYLT1 GYG1 HAUS5 HDAC7 HEATR6 HMGA2 HMSD HS3ST1 HYLS1 IL33R IMMP1L INF2 INPP1 ISY1 ISYNA1 JRKL KCNJ12 KCNK9 KLHDC4 KLHL27 KLHL36 KRT34 LARP6 LEPROT LFNG LIMD1 LMAN1 LRCH1 LRFN3 LRRC66 LSM3 LTB4R LY6G5C MACROD2 MAD1L1 MAGI1 MAGI2 MAP2K6 MARVELD3 MAST2 MAST4 MAVS MCC MCF2L2 MCFD2 MEGF10 MEIS1 METRNL METTL1 MIB2 MINDY4 MLH3 MLLT1 MMP27 MOCS1 MORC4 MRPS7 MSTO1 MTBP MTUS2 NDST1 NDST3 NEDD9 NET1 NEUROG1 NFKBIZ NIPSNAP1 NLE1 NLRC5 NLRP7 NOP14 NR2E3 NRG3 NRG4 NRIP3 NSUN5 NUCB1 OBSCN OCA2 OLA1 OR2AG1 OR5M8 OSR2 OTOA OXR1 P4HTM PAFAH1B3 PAH PAPPA PARP4 PAX3 PCDHGC4 PCGF3 PCK2 PCSK5 PDE1A PDHA2 PENK PFKFB2 PHF20L1 PHF21A PHTF1 PIAS1 PIGQ PIP5K1A PKD1 PLAAT4 PLEKHG5 PLEKHH3 POLE2 POLM POLR1A PPM1F PRDM15 PRKAA1 PRTFDC1 PRTN3 PTER PTPN20 PVR RAB34 RABL2A RAPGEF1 RASGRP2 RBPMS RD3 RDX RER1 RFC5 RFX8 RGSL1 RIMBP2 RIMS2 RIT1 RNF157 RNF166 RREB1 RUNX1 S100A3 SCGB1D1 SCRT1 SDHD SERGEF SFRP5 SGCD SGCZ SH2D4B SH3TC2 SHANK2 SHC4 SIN3B SLC10A7 SLC12A9 SLC13A3 SLC26A4 SLC2A7 SLC38A3 SLC44A4 SLITRK5 SMS SNCAIP SNRPE SNTA1 SORBS1 SPATA9 SPSB1 SSTR5 ST3GAL3 ST8SIA5 STAR STARD8 STK38L STS SYN3 TADA1 TAF4B TAS1R2 TBR1 TBXT TCF19 TDRD5 TERF1 TFCP2L1 TGM4 THYN1 TLE4 TM6SF1 TMBIM4 TMEM182 TMEM200B TMEM86A TMPRSS12 TOE1 TOR1B TPH2 TPO TRDMT1 TRIM15 TRIOBP TRMT2A TRPV5 TSSK1B TSSK6 TTC9B TTN UBE3B URB1 USP13 USPL1 VANGL1 VCAN VGLL3 VPS11 WDR33 WHR1 WNK2 WNT5A WNT7B YIPF5 ZBTB41 ZC3H18 ZDHHC8 ZFAT ZHX3 ZNF143 ZNF365 ZNF415 ZNF500 ZNF512B ZNF518B ZNF532 ZNF556 ZNF570 ZNF599 ZNF689 ZNF777 ZWINT
Column: Data_Sheet_1.xlsx-Sup_Table_12-Unnamed_21
Caption: al., 2008. Finally, a principle component analysis (PCA) of these data was performed (see **Supplementary Figure 1**)  Click here for additional data file

Genes (33): ANGPT4 CBFA2T2 CDKN1A CHCT1 CHRNA2 COBL DCBLD2 DCP1B DRC11 EBF4 EIF4EBP1 FBXW4 GOLM1 HSPA4 IFT140 INO80 IRF2 KCNJ1 LYRM2 NUP42 PCDHGB4 PDZD7 PEX3 PRKCSH SKP2 SMARCA4 TLE4 UFD1 VAV2 XPO7 ZNF2 ZNF473 ZNF569
Column: Data_Sheet_1.xlsx-Sup_Table_12-Permutation_no_5
Caption: al., 2008. Finally, a principle component analysis (PCA) of these data was performed (see **Supplementary Figure 1**)  Click here for additional data file

Genes (680): ABCA2 ABCC1 ABLIM1 ABO ACACA ACACB ACADSB ACBD3 ACER2 ACOXL ACP5 ACSBG1 ACTL8 ACTR3B ADAD2 ADAM15 ADAMTSL4 ADARB2 ADAT2 ADGRL2 AGBL4 AJAP1 ALDH3B1 ALPK1 AMMECR1 AMZ1 ANGPT4 ANKFY1 ANKMY1 ANKRD33B ANKS3 AP1B1 AP2A2 AP3M1 APBB3 APOO ARFRP1 ARG2 ARHGEF18 ARIH2 ARL5A ARMC5 ARRB1 ASAP3 ATF3 ATF4 ATG9B ATP11A ATP2A2 ATP2B4 ATP9A BANF1 BBS12 BBS7 BCKDHA BCL2L12 BCL6B BCL9 BDH1 BMP8B BNC2 BOLA3 BST1 BSX CACNA1B CACNG4 CALCR CAND1 CARD9 CAVIN1 CBFA2T2 CBLB CBR1 CBX4 CC2D1A CCDC85A CCL25 CCL26 CCNI2 CCT2 CD1C CD34 CD4 CDH18 CDK10 CDK2 CDKN1A CDYL CENATAC CFL1 CHCT1 CHGA CHM CHRNA2 CIC CIMAP1C CLCN5 CLDN7 CLEC4G CLEC5A CLK3 CLRN1 CNPY1 CNPY2 COBL COG1 COL9A1 COQ10B COQ6 CPNE2 CPVL CREM CRHBP CSDE1 CSF3 CSMD1 CSMD3 CTSF CTSZ CUEDC2 CUL1 CUL2 CYBA CYP1B1 CYP2B6 CYP4V2 CYTH1 DBR1 DCAF1 DCAF15 DCBLD2 DCP1B DDA1 DDX27 DDX31 DEFB124 DEFB135 DENND1B DGKA DHFR2 DHX30 DIS3L2 DMD DNAH10 DNAH11 DNAH12 DNAH17 DNAJC9 DNASE2 DNM3 DNMT3B DPYSL5 DRAP1 DRC11 DRC8 DUOXA1 DUSP10 DUSP15 DYNLT1 E2F7 EBF4 EBNA1BP2 EDC4 EEF1A2 EFNB1 EIF4E3 EIF4EBP1 ELAC2 ELK3 ELL ELP3 EML4 EMP3 ENTPD2 EPB41L2 EPB42 EPHA10 EPHX4 EPM2A ERAP1 ERICH1 ERMN ERO1B ESD ESYT2 ETV7 EVC2 EWSR1 EYA3 F7 FAF1 FAM111B FAM135B FAM167A FAM185A FAS FASTKD3 FAT3 FAT4 FBXL18 FBXL20 FBXO46 FBXO6 FBXW10B FBXW4 FCER1G FGFRL1 FHDC1 FHL2 FHL3 FICD FIG4 FITM1 FKBP9 FKBPL FMNL2 FMO5 FNBP1 FOXA1 FRZB FUCA2 FXR2 GABARAP GADL1 GART GAS1 GBA2 GBP6 GCH1 GCLM GDAP1L1 GHSR GJD4 GNG12 GNG5 GNRH2 GOLM1 GON4L GOSR2 GOT2 GPATCH4 GPR137B GPR26 GPSM1 GPX5 GRAMD2B GRHL1 GRHL3 GRIN2D GRK2 GRM7 GSDMB GTF3C1 GTF3C4 GUCY1B1 HDAC9 HIBCH HIGD2A HLA-DMA HMBOX1 HMGA2 HMGN2 HNRNPA1 HORMAD1 HOXB2 HOXC10 HOXD9 HPSE HS1BP3 HS3ST5 HSPA4 HSPA5 HYCC1 IFT140 IGHMBP2 IGSF8 IL12B IL15RA IL1RAP INO80 INPP5K INTS11 INTU IRF2 IRF9 IRX1 ISL2 IVD JAG2 JUNB KALRN KCNJ1 KCNJ13 KCNMB3 KCNQ1 KCNT1 KCNV1 KCTD1 KCTD15 KHSRP KIF1B KIF23 KITLG KLHDC4 KLHL22 KLHL28 KLK15 KRTAP4-1 LARP6 LCMT1 LDHB LDLRAD2 LGALS1 LGI3 LMO3 LMO7 LMX1A LOX LPAR1 LPIN1 LRCH3 LRMDA LRRC27 LRRC42 LRRC8A LTBR LY6E LYPLA2 LYRM2 LYZL4 MAFB MALL MAML1 MANF MAP3K13 MAP7D2 MARCHF6 MAS1L MCCC1 MCM7 MDH1 MEIS2 MERTK MESP2 MEST METAP2 METTL9 MGAT5 MICALL1 MIF4GD MLYCD MOG MPHOSPH10 MRAP MRFAP1 MRPL37 MRPL39 MRPS21 MRPS24 MRPS9 MSTO1 MTUS1 MYBL2 MYO19 MYO1C MYOM2 MYORG NAAA NCAPH2 NCOA7 NDST4 NDUFS3 NEURL2 NF1 NFASC NINL NIPA2 NIT1 NKX2-1 NMNAT1 NOP14 NOP56 NOP58 NPC2 NPSR1 NRDC NRN1 NSUN4 NTN4 NTRK3 NUMA1 NUP42 NXN OCA2 ODAD3 OR1N1 OR2C3 OR51G1 ORMDL1 OTULINL OVCH1 OXR1 PA2G4 PALLD PALM PARK7 PARP10 PATJ PBX1 PCDH9 PCDHA11 PCDHA12 PCDHA3 PCDHAC2 PCDHGA5 PCDHGA9 PCDHGB2 PCDHGB4 PCGF1 PCID2 PCNX1 PDCD6 PDCD6IP PDCL3 PDE11A PDE4A PDE6D PDZD7 PDZD8 PEBP1 PEX3 PFKFB2 PFN1 PHACTR1 PHLDA1 PICK1 PIGQ PKIG PLAAT5 PLD3 PLEKHH2 PLK1 PLXNA4 PNLDC1 POF1B POMGNT1 POTEF PPP1R12B PPP2R1B PRDX1 PRDX3 PRKACB PRKAG1 PRKCSH PROP1 PRR13 PRR16 PRSS36 PSMB6 PSMC3IP PSME1 PSTK PTBP1 PTH2R PTK2B PTN PTPN4 PTPRU PWP1 PWWP2B PXN PYCARD R3HDM1 RAB11A RAB1B RAB36 RABL2B RALYL RAP1GAP2 RAPGEF3 RAPGEF6 RARB RBCK1 RBM12 REEP3 REXO2 RGL3 RHPN1 RIN2 RIN3 RNASE4 RNF130 RNF185 RNF220 RPH3A RPS24 RSPH9 SAA1 SAMD5 SANBR SBNO2 SCML1 SDF4 SEC24A SEC31B SEL1L3 SELENOM SELENOT SELENOV SENP6 SGO1 SGSM2 SHISA6 SIRAL2 SKP2 SLC12A5 SLC16A12 SLC17A1 SLC1A6 SLC2A1 SLC41A3 SLC4A2 SLC6A13 SLC9A1 SMAD9 SMARCA4 SNX29 SNX8 SOD1 SON SORBS2 SORT1 SOS1 SOX13 SPEN SPHK2 SPI1 SPINDOC SPIRE1 SPSB3 SPTLC2 SRPRA SSB SSH3 ST6GALNAC3 STARD13 STIP1 STK11IP STK33 STMN1 STX11 SYNGR1 SYT7 TAFA1 TARDBP TBC1D8 TBXA2R TCP1 TDRD1 TENT5A TEX12 TGFB1 TGFB2 THBS1 THOP1 THPO THRA THRAP3 TIGD4 TJP2 TK1 TLE4 TLL1 TMED7-TICAM2 TMEM115 TMEM176B TMEM200C TMEM201 TMEM41A TNIK TNRC18 TNRC6C TOR2A TP53 TP53I11 TP53INP2 TPD52L1 TRABD TRAF2 TRAF3IP3 TRIM31 TRIOBP TRIP12 TRPA1 TRPM3 TTC19 TTC23L TTC5 TUBA1A TUBB TULP2 TWNK UBE2D4 UBE2E1 UBE3B UBOX5 UCP2 UFD1 UIMC1 UNG UQCRC2 UQCRH USP14 USP3 USP36 USP39 USP48 USPL1 VAC14 VAPA VARS2 VASH2 VAV2 VAX2 VEGFA VMA22 VPS13B VPS18 VPS33B VPS52 VPS53 VTCN1 VWC2L WAS WDR20 WDR33 WDR89 WTIP XAF1 XIRP1 XKR6 XPO7 XRCC3 ZBTB38 ZC3H13 ZCWPW1 ZDHHC11 ZDHHC12 ZDHHC21 ZDHHC3 ZFAT ZFP64 ZFR2 ZFYVE27 ZFYVE28 ZMAT2 ZMAT5 ZNF148 ZNF16 ZNF2 ZNF213 ZNF221 ZNF347 ZNF362 ZNF385A ZNF438 ZNF461 ZNF473 ZNF569 ZNF598 ZNF622 ZNF69 ZNF691 ZNF692 ZNF703 ZNF763 ZNF804B ZRANB3 ZSCAN1 ZYX
Column: Data_Sheet_1.xlsx-Sup_Table_12-Unnamed_27
Caption: al., 2008. Finally, a principle component analysis (PCA) of these data was performed (see **Supplementary Figure 1**)  Click here for additional data file

Genes (19): AKAP12 BCL6B C7orf57 CALCRL CCDC83 CD1D CRHBP DBF4 FBXL7 GATA2 HDC ITPK1 NAPB PCDH7 PEX3 RPS24 SHMT1 TCF4 TXNDC5
Column: Data_Sheet_1.xlsx-Sup_Table_12-Permutation_no_6
Caption: al., 2008. Finally, a principle component analysis (PCA) of these data was performed (see **Supplementary Figure 1**)  Click here for additional data file

Genes (380): ABCA8 ABO ACCS ACP1 ACTL8 ADAM33 ADAMTSL1 ADCY4 ADGRG5 ADK ADM2 AFMID AGBL1 AGPAT4 AHDC1 AIG1 AKAP12 AKAP5 ANK3 ANKRD33B AP1M2 ARHGAP27 ARHGEF19 ARID1B ARIH1 ARL6IP4 ARMH3 ARRDC5 ARTN ASB14 ASPRV1 ASPSCR1 ATP10D ATP6V1G2 AVPR1A B4GALNT4 BCAR1 BCAS4 BCL6B BEST4 BMPR1A BSDC1 BTBD2 C16orf46 C1QB C2CD4D C7orf57 CACNA1B CACNG6 CALCRL CAMSAP1 CARD11 CASS4 CASZ1 CBLN2 CCDC40 CCDC83 CD1C CD1D CD247 CD300LG CDCA2 CDH17 CDK16 CDK6 CDKN2C CENPO CEP164 CHCHD3 CHEK1 CILP CISD2 CNTNAP1 COL11A2 COL16A1 COL28A1 CPA3 CPNE2 CRHBP CRTAC1 CSAD CSNK1G2 CTBP1 CTPS2 CTTNBP2 CUX2 CXCL12 CXCL3 CYP2F1 CYP2R1 DBF4 DDX4 DEF8 DENND2D DGKE DHDDS DISP2 DNM1L DNM3 DPM3 DPP10 DRAP1 DRC11 DSTYK DTL DUSP7 ECD ECE2 ECEL1 EFR3B EGR2 EIF2AK4 EIF3J EIF4G1 ELP3 EMILIN3 ENTPD8 ENTREP1 EPM2AIP1 ERAP1 ERC2 ERCC2 ESYT3 EYS EZH2 FAM107A FAM9C FARP2 FBLIM1 FBXL7 FBXO15 FBXO17 FERRY3 FETUB FGFR2 FHIT FOXF2 FOXRED1 FRS2 FZD7 G2E3 GAD2 GALNTL5 GATA2 GATA5 GCSH GDF5 GFOD1 GIPR GPATCH2 GPR25 GPR88 GRIN2B GRIP2 GSG1L GTSE1 HAAO HACD2 HAVCR1 HDC HDGF HEATR4 HIGD2B HMX2 HOXB3 HOXD3 HS1BP3 HS6ST3 HSP90B1 IFT25 IGF2R IGSF21 IHO1 IL33R IRX6 ISCA1 ISL2 ITPK1 ITPRID1 JCAD KCNJ13 KCNMA1 KCNMB3 KCTD16 KCTD5 KIF22 KIF2C KIFC1 KLC2 KLHL26 KMO KRT3 KSR2 LAMB1 LCE1E LENG8 LEPROT LHX9 LIPE LMTK2 LRPPRC LRRC10B LRRC18 LRRC7 LRRN1 LYPD1 MAML1 MARVELD3 MASP1 MAVS MCC MCM2 MDC1 MDGA1 MELTF MEX3D MGAT1 MGAT3 MIPOL1 MNX1 MORN1 MOV10L1 MPP3 MTHFSD MUC4 MYOCD NACAD NAP1L1 NAPB NASP NAT14 NDUFA7 NEU4 NEXN NFU1 NIPBL NKIRAS2 NLRC3 NMNAT3 NOL10 NOS1 NOX4 NPC1L1 NPR3 NUSAP1 NYX OAS2 OLFM4 OPA1 OR51F2 OR52W1 OSBPL5 OTOA P2RX2 P2RX5 PAPLN PAPSS2 PCDH7 PCGF3 PCLO PCNT PCYT1B PDCD6 PDE10A PDE4D PDXK PEX3 PGGHG PGGT1B PHF13 PIAS2 PIK3IP1 PIKFYVE PKD1L1 PKD1L2 PPM1L PPP2R1B PRIMA1 PRKACB PRR22 PRR3 PRX PVR PYDC1 QTGAL RAB25 RABEP1 RABL2A REEP1 RERE RETSAT RFC1 RGS5 RIMKLA RIPK3 RPL3L RPS24 RPS3A RRP15 RYR3 SCARB1 SEC14L1 SEH1L SEMA4F SEMA4G SENP8 SERTAD2 SETD4 SHANK2 SHMT1 SHROOM3 SKP1 SLC19A1 SLC20A2 SLC25A45 SLC2A5 SLC38A3 SLC39A14 SLC5A6 SLC66A2 SLC6A3 SLC6A6 SMAP1 SMYD2 SNED1 SNRNP40 SPG7 SSH1 SUPT4H1 SURF4 SUSD4 SYNE1 SYT8 TCF21 TECTA TFF1 TJP2 TLE5 TLX1 TNS1 TRAK2 TRIB2 TRPM8 TSLIG3B TUB TUBB3 TUSC3 TXK TXNDC11 TXNDC5 UBA52 UBE3A UGT1A8 UNC93A UNKL UTP4 VWA5B1 WDR13 WDR33 WDR48 XKR7 XRRA1 YWHAQ ZAR1 ZBTB12 ZBTB3 ZDHHC14 ZDHHC8 ZFTRAF1 ZKSCAN3 ZMYM5 ZNF24 ZNF275 ZNF30 ZNF365 ZNF425 ZNF543 ZNF821 ZNF827 ZNHIT2
Column: Data_Sheet_1.xlsx-Sup_Table_12-Unnamed_33
Caption: al., 2008. Finally, a principle component analysis (PCA) of these data was performed (see **Supplementary Figure 1**)  Click here for additional data file

Genes (13): CMBL FILIP1L KCNT2 MYH11 NT5DC1 PDZD7 POR RGS6 RMI1 THAP2 UBE3A WWC2 ZNF236
Column: Data_Sheet_1.xlsx-Sup_Table_12-Permutation_no_7
Caption: al., 2008. Finally, a principle component analysis (PCA) of these data was performed (see **Supplementary Figure 1**)  Click here for additional data file

Genes (396): AASDHPPT ACCSL ACSL3 ADAMTSL1 ADGRG3 ADGRV1 ADPGK AGPAT1 AGPAT5 AIG1 ALDH6A1 ALPL AMOT ANKRD13D ANKRD6 AOPEP ARFGEF3 ARL5A ARMC10 ARSK ASB7 ATAD2B ATXN1 B3GNT4 BAIAP2 BARD1 BCAS3 BCL2L12 BEND6 BICC1 BICD2 BMPER BTAF1 BTF3L4 C16orf89 C1QTNF3 C22orf39 C2orf69 C5orf34 C6 C6orf15 CACNA1G CACNB4 CAGE1 CALCRL CARD8 CBFB CCR10 CD5 CDC50A CES2 CFB CH25H CHAF1A CHCHD3 CHD5 CHIC2 CHM CHMP1B CHRNB2 CIAO2A CLASP1 CLDN4 CMBL CNTNAP4 COL24A1 COL28A1 CPD CPEB2 CPNE5 CRABP1 CRBN CREM CRK CSGALNACT1 CSGALNACT2 CSMD2 CYP2R1 DCAF4 DCK DCLK1 DCPH1 DDX5 DEF8 DEPDC7 DFFB DGKB DICER1 DMAP1 DMXL1 DNMT3A DOK7 DPH3 DPPA5 DPY19L1 DRAM2 DRGX DUOX2 DUSP11 EDARADD EFR3B EPHA8 EXOC6B EXOC8 FAM135B FAM171A1 FAS FBN1 FBXO28 FBXO39 FCHO2 FCRLB FILIP1L FLG2 FOXG1 FOXRED2 FRMD6 FRS2 FSAF1 FSIP1 FZD7 GABPB1 GALNT14 GALNT7 GLB1L3 GLI3 GLRX2 GNG12 GOLGA3 GPATCH4 GPNMB GPR12 GRAMD1C GSTT1 H2BC18 HAPSTR1 HDLBP HEG1 HES2 HMGCL HOXA10 HS1BP3 HSD11B1 HTN1 HYLS1 IFFO1 IFT25 IKZF2 IL1RAP IL20RA IRX6 ISYNA1 JAKMIP3 JAZF1 JRK KALRN KCNE3 KCNN3 KCNT2 KHDC4 KIAA0232 KIF16B KITLG KLHL17 KRABD5 KRTAP2-2 L3MBTL4 LCE5A LEPROT LHFPL6 LHX6 LMNA LPCAT2 LPIN3 LRRC8B LRRK2 LYPLAL1 MACROD2 MACROH2A2 MAP2 MAPK10 MAPKAPK5 MAST4 MBD1 MEF2C MFAP3L MIB2 MIER1 MIOX MIPOL1 MN1 MRAP2 MUC2 MYH11 MYOF NAAA NAPG NCKAP5 NCOA4 NCOA7 NKIRAS2 NOM1 NOX5 NPHP3 NR1D1 NR4A3 NRP1 NRXN1 NT5DC1 NUP58 NUS1 ODAD1 OLIG1 OSBPL11 OTOP2 OTUD1 OXR1 P2RY14 PABIR3 PALM PAPPA PAX7 PCBP4 PCDHB7 PCDHGB6 PCDHGB7 PCYT1B PDCD6 PDE10A PDS5B PDZD7 PELI1 PEX10 PGGT1B PIAS2 PIAS4 PIGK PKD2 PKHD1 PLA2G4A PLCB3 PLCH2 PLCL1 PLCXD3 PLIN5 PLPP7 PNLIPRP1 POM121 POR PPFIA1 PPM1D PPP1CB PPP3CA PPP4R3B PRDX3 PRKCI PRPF38B PSD3 PSMA1 PTCH2 PTPMT1 RAB18 RABGEF1 RAD9B RBMXL2 RBPMS RCHY1 RDH16 RER1 RGS5 RGS6 RGSL1 RHOQ RHOU RIMKLA RMI1 RNF115 RNF208 ROCK1 RORC RRP12 RTP3 RUBCN RUNX1 SAMD8 SAMTOR SASH1 SCML1 SCYL2 SCYL3 SEC14L2 SEC24A SELENOV SEMA5B SETD1B SETMAR SGCD SH2D1A SH3PXD2A SHPRH SLAIN2 SLC10A7 SLC25A36 SLC25A46 SLC36A4 SLC38A10 SLC38A12 SLC4A5 SLC4A8 SLC6A20 SLC7A1 SLC7A14 SMCHD1 SNX14 SOCS5 SP4 SPAG16 SPATA9 SPATS1 SPEM1 SPRY1 SRP72 SS18L1 ST18 ST3GAL3 ST3GAL6 ST7 ST8SIA4 STARD3NL STAU2 TAF11 TAF1A TAF1B TAF4B TBK1 TBL1XR1 TBPL1 TECPR2 TERB1 TET2 TGM4 THAP2 THSD4 THUMPD2 TIA1 TIAM2 TMED5 TMEM167A TMEM168 TMEM181 TMEM52 TNFSF11 TNNC2 TNNT3 TNPO1 TOGARAM1 TPO TRIM33 TRIM66 TRIP12 TRPM3 TSPAN9 TSTD2 TTC21B TUBE1 UBE2T UBE2W UBE3A UBN2 UBXN7 URGCP VEZT VSIG10 VSNL1 VSTM2A WASL WDFY1 WDR13 WDR64 WWC2 XIRP2 XKR4 YIPF5 ZBTB41 ZEB2 ZNF175 ZNF189 ZNF22 ZNF236 ZNF347 ZNF493 ZNF564 ZNF721 ZNF813 ZNRF2 ZYG11A
Column: Data_Sheet_1.xlsx-Sup_Table_12-Unnamed_39
Caption: al., 2008. Finally, a principle component analysis (PCA) of these data was performed (see **Supplementary Figure 1**)  Click here for additional data file

Paper: PMC7160301 (part 2 of 3)
